Source: Rummagene, which extracts columns of genes from supplementary tables. Genes are given as human symbols even where the study used another organism, and not in the table's order.

Genes (1596): AAAS, AAK1, AATF, ABCC1, ABCC4, ABCC5, ABCD3, ABCF1, ABI1, ABI2, ABL1, ABL2, ABLIM1, ACACA, ACADM, ACAP2, ACIN1, ACLY, ACTL6A, ACTR10, ADAM22, ADAR, ADARB1, ADCY3, ADCY9, ADD1, ADD3, ADNP, AFAP1, AFF4, AGAP3, AGPS, AHCTF1, AHDC1, AHNAK, AHNAK2, AIFM1, AK2, AKAP1, AKAP10, AKAP11, AKAP12, AKAP13, AKAP17A, AKAP9, AKT1S1, ALG3, ALKBH5, ALPL, AMFR, ANAPC1, ANAPC2, ANAPC4, ANAPC5, ANK2, ANKHD1, ANKIB1, ANKLE2, ANKRD11, ANKRD17, ANKRD26, ANKZF1, ANLN, ANO6, AP1M1, AP2M1, AP3B1, APC, APEX1, API5, ARFGAP1, ARFGAP2, ARFGAP3, ARFGEF1, ARGLU1, ARHGAP1, ARHGAP11A, ARHGAP12, ARHGAP17, ARHGAP21, ARHGAP35, ARHGAP39, ARHGAP5, ARHGEF11, ARHGEF12, ARHGEF16, ARHGEF18, ARHGEF2, ARHGEF7, ARID1A, ARID2, ARID4A, ARID4B, ARL6IP6, ARMCX2, ARMCX3, ARVCF, ASAP1, ASH1L, ASPM, ATAD1, ATAD2, ATAD2B, ATAD3A, ATAD5, ATE1, ATF1, ATF7, ATF7IP, ATG9A, ATL2, ATL3, ATP13A1, ATP13A3, ATP1A1, ATP2A2, ATP2B1, ATP5F1C, ATP5IF1, ATP7A, ATR, ATRIP, ATRX, ATXN2, ATXN2L, ATXN7L2, ATXN7L3, AUP1, AXL, B4GALT1, BACC1, BAG3, BAIAP2, BAIAP2L1, BAP1, BASP1, BAZ1A, BAZ1B, BAZ2A, BBX, BCKDHA, BCKDK, BCL2L12, BCL2L13, BCL7C, BCLAF1, BCOR, BCORL1, BCR, BCS1L, BEGAIN, BET1, BET1L, BICD2, BIN1, BLTP1, BLTP2, BLZF1, BMP2K, BMS1, BNIP3, BNIP3L, BOD1L1, BORCS6, BPTF, BRCA1, BRD1, BRD2, BRD3, BRD4, BRD7, BRD8, BRI3BP, BRIP1, BRIX1, BRMS1L, BRPF3, BSG, BUB1, BUD13, BYSL, BZW1, C12orf43, C19orf47, C1QBP, C1orf35, C2CD3, C2CD5, C5orf24, C9orf78, CACNB3, CAD, CALD1, CAMSAP1, CAMSAP2, CANX, CAP2, CARHSP1, CARMIL1, CASP8AP2, CAST, CAV1, CAV2, CAVIN1, CBARP, CBX1, CBX3, CBX5, CBX8, CCAR1, CCAR2, CCDC86, CCDC88A, CCDC88C, CCDC9, CCNA2, CCNH, CCNK, CCNL1, CCNL2, CCNY, CCNYL1, CD2AP, CD2BP2, CD44, CDC16, CDC23, CDC42BPA, CDC42BPB, CDC42EP1, CDC42EP4, CDC6, CDCA2, CDCA3, CDCA7L, CDCA8, CDK1, CDK11B, CDK12, CDK13, CDK5RAP2, CDK7, CDS2, CDYL, CEBPB, CEBPD, CEBPZ, CENPB, CENPC, CENPF, CENPI, CENPU, CEP120, CEP128, CEP135, CEP152, CEP164, CEP170, CEP350, CEP43, CEP57, CEP72, CEP89, CERS2, CETN2, CFAP97, CHAF1A, CHAF1B, CHAMP1, CHCHD3, CHCHD6, CHD3, CHD4, CHD7, CHD8, CHD9, CHLSN, CHMP2A, CHTF18, CIC, CIT, CIZ1, CLASP1, CLASRP, CLCN3, CLCN7, CLINT1, CLIP1, CLK1, CLK3, CLN3, CLNS1A, CLPX, CLSPN, CLTC, CNNM3, CNOT12, CNTROB, COA6, COBL, COIL, COPB2, CPAP, CPD, CPS1, CPSF7, CRACD, CREB3L2, CREBBP, CSNK1D, CSRP1, CSTF3, CTDSPL2, CTNNA1, CTNNAL1, CTNNB1, CTNND1, CTPS1, CTR9, CTTN, CUX1, CWC22, CWF19L2, CXADR, CXorf38, CYB5B, CYLD, DAB2, DARS2, DAXX, DBF4, DBN1, DCAF8, DCBLD1, DCP1B, DCUN1D5, DDB2, DDX21, DDX24, DDX41, DDX42, DDX51, DDX54, DDX55, DDX59, DEAF1, DEK, DENND1A, DENR, DEPDC1, DHX16, DHX29, DHX8, DHX9, DIAPH3, DIDO1, DKC1, DLG1, DLG5, DLGAP5, DLX1, DMAP1, DNAJA1, DNAJA3, DNAJC1, DNAJC15, DNAJC19, DNAJC2, DNAJC21, DNAJC5, DNLZ, DNM2, DNMT1, DNTTIP2, DOCK5, DOCK7, DOCK9, DOT1L, DPF2, DPY19L3, DSG2, DSN1, DTL, DUT, DVL1, DYNC1H1, DYNC1LI1, DYNC1LI2, DYRK1A, EAF1, EBAG9, ECE1, EDC4, EEF1B2, EEF1D, EFR3A, EGFR, EHBP1, EHBP1L1, EHD2, EHMT2, EI24, EIF2A, EIF2S2, EIF3G, EIF4B, EIF4EBP1, EIF4ENIF1, EIF4G1, EIF4G3, EIF5B, ELAC2, ELAVL1, ELF1, ELF2, ELL, ELL2, EMC4, EMD, EMSY, EP400, EPB41, EPB41L1, EPB41L2, EPHA5, EPHB4, EPPK1, EPRS1, EPS15, ERBB2, ERBIN, ERC1, ERCC5, ERF, ERGIC3, ESF1, ESPL1, ESYT1, ETV3, EXOC2, EXOC7, EXOSC9, EYA4, EZH2, FAM171A1, FAM174C, FAM193A, FAM234A, FAM76B, FANCE, FANCI, FARP1, FASTKD2, FASTKD4, FAT1, FBRS, FBXL20, FBXO28, FBXO46, FDXR, FERMT2, FH, FKBP3, FLII, FLNA, FLNB, FLOT1, FLYWCH1, FLYWCH2, FMNL1, FMNL2, FN3K, FNBP1L, FNBP4, FNDC3A, FNDC3B, FOSL2, FOXC2, FOXF1, FOXK1, FOXK2, FOXP4, FTH1, FTSJ3, FUBP3, FUNDC2, FXR2, FYTTD1, G3BP1, G3BP2, GATAD2A, GATAD2B, GBF1, GDAP1, GEMIN5, GGA3, GIGYF2, GJA1, GLE1, GLUD1, GOLGA2, GOLGA4, GOLIM4, GOLM1, GOLM2, GORASP1, GORASP2, GOT2, GPAM, GPAT3, GPATCH1, GPATCH8, GPRC5A, GPRIN1, GRAMD1B, GSE1, GSK3A, GTF2I, GTF3C1, GTF3C2, GTF3C3, GTF3C4, GTPBP1, GTSE1, H1-10, H2AX, H4C1, HABP4, HACD3, HADHA, HARS2, HBS1L, HCFC1, HDAC1, HDAC2, HDAC3, HDAC4, HDGF, HEATR5B, HELZ, HGSNAT, HIRA, HIRIP3, HIVEP1, HMGA1, HMGXB4, HNRNPA0, HNRNPA1, HNRNPA2B1, HNRNPA3, HNRNPC, HNRNPH2, HNRNPK, HNRNPL, HNRNPM, HNRNPU, HNRNPUL1, HNRNPUL2, HOXC10, HPS5, HSD17B4, HSP90AA1, HSP90AB1, HSPA4, HSPB1, HSPD1, HSPE1, HTATSF1, HYCC2, IARS1, IBTK, ICE1, IGF2BP1, IGF2R, IL1RAP, IL6ST, ILF3, IMMT, INCENP, INF2, INO80B, INO80C, INTS1, INTS12, INTS13, IPO5, IQGAP3, IRF2BP1, IRF2BP2, IRF2BPL, IRS2, ITPR1, ITPR3, ITPRID2, ITPRIPL2, ITSN1, ITSN2, JADE1, JADE2, JADE3, JMJD1C, JPH1, JPT1, JUNB, KANK2, KANK4, KANSL1, KAT5, KAT7, KATNA1, KDM1A, KDM1B, KDM2A, KDM2B, KDM3B, KDM5A, KGD4, KHDRBS1, KHNYN, KHSRP, KIAA1191, KIAA1671, KIDINS220, KIF11, KIF13B, KIF14, KIF1B, KIF1C, KIF20A, KIF21A, KIF23, KIF26A, KIF26B, KIF4A, KLC2, KLC4, KLF13, KLF3, KLF4, KLHL11, KLHL22, KMT2A, KMT2B, KMT2D, KNL1, KPNA2, KRI1, KTN1, L3MBTL2, L3MBTL3, LAMA5, LAMTOR1, LARP1, LARP4, LARP4B, LARS2, LATS1, LBR, LDB1, LEMD2, LEMD3, LENG8, LEO1, LIFR, LIG1, LIG3, LIMA1, LIN54, LLGL1, LMNA, LMNB1, LRFN1, LRPPRC, LRRC47, LRRFIP2, LRWD1, LSM12, LSM14A, LSR, LUC7L3, LUZP1, LYN, LYSMD3, M6PR, MACF1, MACROH2A1, MAFK, MAP1B, MAP1S, MAP2K2, MAP3K20, MAP4, MAP4K4, MAP7, MAP7D1, MAP7D3, MAPK6, MAPT, MARCKS, MARCKSL1, MARK3, MATR3, MAVS, MBD2, MBD3, MBOAT7, MCAM, MCF2L, MCM2, MCM3, MCM3AP, MCMBP, MCRS1, MCTP2, MDC1, MDN1, MECOM, MECP2, MED1, MED12, MED13, MED14, MED15, MED26, MEF2D, MEN1, MEPCE, MFF, MGA, MGRN1, MIA3, MICAL3, MICALL1, MIDEAS, MIEF1, MIER1, MIGA2, MINK1, MIOS, MIS18BP1, MISP, MKI67, MLF2, MLLT1, MOCOS, MORC2, MPDZ, MPG, MPHOSPH6, MPHOSPH8, MPRIP, MPZL1, MREG, MRGBP, MRM3, MRPL9, MRPS16, MRPS9, MSANTD2, MSH6, MSL1, MSL3, MSX1, MTA1, MTA2, MTA3, MTCL1, MTCL2, MTDH, MTFR1L, MTFR2, MTHFD1L, MTMR1, MTMR10, MTOR, MTUS1, MTX3, MXRA7, MYBBP1A, MYCBP2, MYH9, MYO18A, MYO19, MYO1C, MYO9B, MYOF, MYPN, MYSM1, NAB1, NACA, NAP1L4, NAV1, NAV2, NBN, NCAPD2, NCAPG, NCAPH, NCBP3, NCKAP5L, NCKIPSD, NCOA6, NCOR1, NCOR2, NDC1, NDUFB10, NDUFV3, NECTIN1, NECTIN2, NEDD1, NELFA, NELFB, NES, NEU3, NEURL4, NEXN, NF1, NF2, NFATC2IP, NFIA, NFIB, NFIC, NFIL3, NFIX, NFRKB, NFXL1, NFYA, NGRN, NHS, NHSL3, NIBAN2, NIFK, NIN, NIPBL, NKAP, NKD2, NKTR, NOB1, NOC2L, NOL12, NOL4L, NOL8, NOLC1, NONO, NOP14, NOP2, NOP56, NOP58, NOPCHAP1, NOS1AP, NOTCH2, NPM1, NPR3, NR2C2, NRDC, NSD1, NSD2, NSD3, NSF, NUCB1, NUCKS1, NUCLEOLIN, NUDT9, NUFIP2, NUMA1, NUMB, NUMBL, NUP107, NUP153, NUP155, NUP188, NUP205, NUP210, NUP214, NUP35, NUP58, NUP88, NUP93, NUP98, OBI1, OCIAD1, ODF2, OFD1, OGFR, ORC1, ORC2, ORC6, OSBPL11, OSBPL3, OSBPL5, OSBPL8, OSBPL9, OTUD4, OXCT1, PACSIN2, PACSIN3, PAK1, PAK1IP1, PAK2, PAK4, PALLD, PALM, PALM2AKAP2, PALM3, PALMD, PAPOLG, PARD3, PARN, PARP1, PATL1, PAXX, PBRM1, PBX2, PBXIP1, PCBP1, PCBP2, PCDH7, PCF11, PCNP, PCNT, PCNX3, PCYT1A, PDAP1, PDCD11, PDCD2L, PDCD4, PDE3A, PDE3B, PDE8A, PDE8B, PDHA1, PDS5A, PDS5B, PDZD8, PELP1, PEX14, PFKP, PGAM1, PGM1, PGRMC1, PGRMC2, PHACTR4, PHC3, PHETA1, PHF10, PHF12, PHF14, PHF2, PHF20L1, PHF21A, PHF3, PHF6, PHF8, PHIP, PHLDA2, PHLDB1, PHLDB2, PHRF1, PI4K2A, PI4K2B, PI4KB, PIAS1, PIAS2, PIEZO1, PIMREG, PIP4P2, PITPNM1, PKMYT1, PKN1, PKN2, PKP2, PKP4, PLA2G4A, PLCB3, PLCD3, PLEC, PLEKHA5, PLEKHG3, PLK1, PLPP2, PNISR, PNKP, PNN, PNPLA6, POC5, PODXL2, POGZ, POLA2, POLD3, POLDIP2, POLL, POLR1A, POLR1F, POLR1G, POLR2A, POLR3E, POM121C, POP1, POR, POU2F1, PPA2, PPAN, PPFIA1, PPHLN1, PPIG, PPIP5K2, PPM1K, PPP1CA, PPP1R10, PPP1R12A, PPP1R12C, PPP1R18, PPP1R9A, PPP1R9B, PPP2R5D, PRC1, PRDM2, PRKAB2, PRKACA, PRKACB, PRKAR1A, PRKAR2A, PRKCA, PRKCD, PRKDC, PRKN, PROSER1, PROSER2, PRP4K, PRPF38A, PRPF38B, PRPF40A, PRPF6, PRPSAP1, PRPSAP2, PRR11, PRR12, PRR14, PRRC2A, PRRC2B, PRRC2C, PSD3, PSEN1, PSEN2, PSIP1, PSMD1, PSMD2, PTDSS1, PTDSS2, PTGES3, PTPN1, PTPN13, PTPN2, PTPRG, PTPRK, PTTG2, PUM1, PUS1, PWWP2A, PYCR1, PYCR2, QRICH1, QSER1, QSOX2, RAB10, RAB11FIP1, RAB13, RAB14, RAB18, RAB1A, RAB31, RAB34, RAB6A, RAB7A, RAB8A, RACGAP1, RAD51AP1, RAF1, RAI1, RAI14, RALBP1, RALGAPA1, RALGPS2, RALY, RANBP2, RAPH1, RASAL2, RASSF1, RASSF8, RAVER1, RB1CC1, RBBP5, RBBP6, RBBP8, RBM10, RBM12, RBM12B, RBM14, RBM15, RBM15B, RBM17, RBM25, RBM26, RBM27, RBM33, RBM39, RBM4, RBM5, RBM6, RBM8A, RBMX, RBMX2, RBMXL1, RCC1, RCOR1, RECQL5, REEP4, REPS1, RER1, REST, RETREG2, REXO4, RFC1, RFC2, RFLNB, RFX1, RFX7, RHBDF1, RHBDF2, RIC1, RICTOR, RIF1, RING1, RIPOR1, RLF, RMDN3, RMI1, RNF14, RNF169, RNF20, ROBO1, RPL13, RPL18A, RPL22L1, RPL30, RPL34, RPLP2, RPRD1B, RPRD2, RPS2, RPS27, RPS3, RPTOR, RRAGC, RRAS, RRAS2, RRBP1, RREB1, RRN3, RRP12, RRP15, RRP1B, RRP36, RRP8, RSF1, RSRC2, RTN3, RUNX1, RUNX3, RYBP, SAC3D1, SACK1H, SAFB, SAFB2, SALL4, SAMD1, SAP130, SATB2, SAXO6, SCAF1, SCAF11, SCAF8, SCAMP1, SCAMP3, SCAP, SCD, SCFD1, SCML2, SCRIB, SDAD1, SDC2, SDE2, SEC31A, SEC61B, SEC62, SELENON, SENP7, SEPTIN7, SEPTIN9, SERBP1, SERINC1, SETD1A, SETD2, SF1, SF3A1, SF3B1, SF3B2, SFSWAP, SGMS1, SGPP1, SGTA, SH3BP1, SH3PXD2B, SHMT2, SHROOM3, SIN3A, SIN3B, SIPA1, SIPA1L1, SIPA1L2, SIRT6, SKA2, SKIC2, SKP1, SKP2, SLAIN2, SLC12A2, SLC12A4, SLC12A6, SLC12A7, SLC16A1, SLC16A3, SLC1A4, SLC1A5, SLC20A1, SLC20A2, SLC25A1, SLC25A17, SLC25A46, SLC26A6, SLC29A1, SLC30A1, SLC30A6, SLC35B2, SLC38A1, SLC38A2, SLC39A10, SLC39A14, SLC3A2, SLC4A2, SLC4A4, SLC4A7, SLC6A15, SLC7A11, SLC7A2, SLC7A5, SLC7A6, SLC9A1, SLCO4A1, SLIRP, SLMAP, SLTM, SLU7, SLX4, SLX4IP, SMARCA1, SMARCA4, SMARCA5, SMARCAL1, SMARCC1, SMARCC2, SMARCD2, SMC3, SMC4, SMC5, SMCHD1, SMCR8, SMIM13, SMPD4, SNAP23, SNAPIN, SND1, SNIP1, SNRNP200, SNRNP70, SNTB2, SNW1, SON, SORT1, SP1, SPCS1, SPECC1, SPECC1L, SPEN, SPG11, SPICE1, SPIN1, SPINDOC, SPTAN1, SPTBN1, SPTBN2, SQSTM1, SRC, SRCAP, SRF, SRFBP1, SRP72, SRPK1, SRPRB, SRRM2, SRRT, SRSF1, SRSF10, SRSF11, SRSF2, SRSF4, SRSF5, SRSF6, SRSF7, SRSF9, SSB, SSH1, SSRP1, ST3GAL4, STARD3NL, STAU2, STBD1, STEAP3, STIM2, STK10, STK11IP, STK24, STMN1, STOM, STOML2, STRIP1, STRN3, STUB1, STX10, STX7, SUB1, SUDS3, SUN1, SUN2, SUPT20H, SUPT5H, SUPT7L, SUPV3L1, SURF6, SUV39H1, SUZ12, SVIL, SYAP1, SYMPK, SYNE1, SYNPO, SZRD1, TACC2, TACC3, TAF12, TAF2, TAF3, TAF6, TAF6L, TAF7, TANC1, TANC2, TAOK1, TAP1, TASOR, TASOR2, TAX1BP1, TBC1D10A, TBC1D10B, TBC1D4, TBC1D5, TBCK, TBX3, TCEA1, TCF12, TCF20, TCF3, TCOF1, TEAD3, TERF2IP, TFAP4, TFCP2, TFDP1, TFIP11, TFPT, TGOLN2, THOC2, THRAP3, TICRR, TIMM8A, TINF2, TJP1, TJP2, TLK1, TMBIM1, TMCC1, TMCO1, TMEM115, TMEM131, TMEM132A, TMEM160, TMEM181, TMEM201, TMEM209, TMEM214, TMEM230, TMEM237, TMEM245, TMEM51, TMEM87A, TMF1, TMPO, TMUB1, TMX1, TMX2, TNRC18, TNS1, TNS3, TOMM20, TOMM22, TOMM34, TOMM70, TONSL, TOP1, TOP2A, TOP2B, TOPBP1, TOPORS, TOR1AIP1, TOR1AIP2, TP53BP1, TP53BP2, TPPP, TPRN, TPX2, TRA2A, TRA2B, TRAF4, TRAFD1, TRAM1, TRAP1, TRERF1, TRIM28, TRIO, TRIP12, TRIT1, TRMT10C, TRPM7, TRPS1, TSC2, TSLIG2, TTC14, TTC7A, TTF1, TTK, TTYH3, TUBA1C, TUBB3, TXLNA, U2AF2, U2SURP, UBAP2L, UBC, UBE2J1, UBN2, UBR4, UBTF, UFD1, UFL1, UGP2, UHRF1, UIMC1, ULK1, UNG, UQCRC1, USF2, USO1, USP1, USP10, USP20, USP24, USP33, USP36, USP39, USP6NL, USP7, USP8, UTP20, UTP3, VAMP2, VAPA, VAPB, VCP, VDAC1, VDAC2, VIM, VIRMA, VPS13D, VPS50, VRK2, VRK3, WAC, WAPL, WASHC2A, WDCP, WDHD1, WDR11, WDR20, WDR3, WDR43, WDR44, WDR59, WDR7, WDR75, WDR77, WFS1, WIZ, WNK1, WRNIP1, XPC, XPR1, XRCC1, XRCC6, XRN2, YBX1, YBX3, YEATS2, YLPM1, YRDC, YY1, ZBED4, ZBTB17, ZBTB21, ZBTB24, ZBTB38, ZBTB40, ZBTB44, ZBTB7A, ZC3H11A, ZC3H13, ZC3H14, ZC3H15, ZC3H18, ZC3H4, ZC3HAV1, ZC3HC1, ZCCHC8, ZDHHC14, ZDHHC20, ZDHHC5, ZDHHC8, ZFC3H1, ZFHX3, ZFP91, ZFR, ZFX, ZFYVE19, ZFYVE26, ZHX3, ZKSCAN1, ZKSCAN8, ZMYM2, ZMYM3, ZMYM4, ZMYND8, ZNF106, ZNF148, ZNF174, ZNF217, ZNF280C, ZNF280D, ZNF316, ZNF318, ZNF326, ZNF335, ZNF451, ZNF462, ZNF579, ZNF592, ZNF609, ZNF622, ZNF638, ZNF644, ZNF687, ZNF691, ZNF740, ZNF768, ZNF827, ZRANB2, ZSCAN29, ZYX, ZZZ3
Column: aav0443_Data_file_S3.xlsx-Supp_Table_XX-Unnamed_3
Caption: http://advances.sciencemag.org/cgi/content/full/4/11/eaav0443/DC1

Genes (190): AASDHPPT, ACTB, AGL, AHSG, AIFM1, ALB, ALDH18A1, ALYREF, ATP5F1A, BAG2, BAG3, BCLAF1, BLTP3A, BOLA2, CANX, CARM1, CBX3, CCDC124, CCT2, CCT3, CCT4, CCT5, CCT7, CCT8, CDA, CDK4, CDKN2A, CHM, CHML, CIRBP, CMBL, CPS1, CRIPT, CTPS1, DDB1, DDX17, DDX39B, DDX3X, DNAJA1, DNM1L, DNPEP, EDF1, EEF1G, EEF2, EIF1AX, EIF2S3, EIF4B, ELOC, ENO1, ERH, FASN, FHL2, FHL3, FLAD1, FLCN, FLNA, FLNB, FNIP1, FRG1, FUS, FXR1, G6PD, GDI2, GEMIN5, GPX4, GTF2I, GTPBP1, H1-3, HM13, HMGN2, HMGN4, HNRNPF, HSP90AB1, HSP90B1, HSPA1A, HSPA4, HSPA4L, HSPA5, HSPA8, HSPA9, HSPD1, HSPH1, IMPDH2, IPO5, IPO7, KPNB1, KRT1, KRT10, KRT2, KRT5, KRT9, LANCL1, LGALS1, LRPPRC, MCCC2, MCMBP, MORF4L2, MTCH2, MTHFD2, NEB, NPM1, NRDC, NUDT5, OSBPL1A, PAICS, PCBP1, PCBP2, PCBP4, PDCD2L, PDLIM7, PFDN5, PHGDH, PIN4, PKM, PLEKHM1, PLEKHM2, PPA1, PPIA, PPIB, PPM1B, PPP1CA, PRDX1, PRDX2, PRDX3, PRDX4, PRDX6, PRMT1, PRMT5, PSMC4, PSMD14, RAB17, RAB6C, RAB7A, RAB9B, RABEPK, RABGGTA, RABGGTB, RACK1, RBBP7, RBM3, RIMOC1, RPL22, RPS15A, RPS19, RPS20, RPS27L, RPS28, RPS3, RPS4X, RPS5, RRM1, SAXO6, SDHA, SEC14L4, SERBP1, SERF2, SFPQ, SKP1, SLC25A3, SLC25A5, SLC3A2, SPG21, SRP14, STK38, STRAP, TCP1, THOC3, TK1, TMA7, TPM2, TRIM21, TRIP13, TRIP6, TUBA1B, TUBB, TUBB4B, TUFM, TXN, TXNRD1, UBC, VARS1, VBP1, VCP, VDAC2, WDR45B, WDR48, WDR77, XPO1, YWHAQ, ZNF706
Column: aav0443_Data_file_S4.xlsx-Triton-X_100_1__UT-Gene_Symbol
Caption: http://advances.sciencemag.org/cgi/content/full/4/11/eaav0443/DC1

Genes (233): AASDHPPT, ACLY, ACTA2, ACTB, AGL, AIFM1, AIP, ALB, ALDH18A1, ALYREF, ATP1A1, ATP2A2, ATP5F1B, BAG3, BLTP3A, BOLA2, C19orf53, C1QBP, CAPNS1, CAPRIN1, CARM1, CBX3, CCDC124, CCT2, CCT3, CCT4, CCT5, CCT6A, CCT7, CCT8, CDA, CDK4, CDK5RAP1, CDKN2A, CFL1, CHM, CHML, CIRBP, CMBL, CPS1, CRIPT, CSDE1, CSRP1, CTPS1, CUL4A, DDB1, DDX17, DDX39B, DDX3X, DHX15, DNAJA1, DNAJA2, DNM1L, DNPEP, DSTN, EDF1, EEF1D, EEF1G, EEF2, EIF1AX, EIF2S3, EIF4B, ENO1, ERH, FASN, FHL2, FHL3, FLAD1, FLCN, FLNA, FLNB, FNIP1, FRG1, FUS, FXR1, G6PD, GDI2, GRPEL1, GSPT1, GTF2I, GTPBP1, HARS1, HM13, HMGA1, HMGN2, HMGN4, HNRNPA1, HNRNPF, HNRNPH1, HNRNPK, HSP90AA1, HSP90AB1, HSPA1A, HSPA4, HSPA4L, HSPA5, HSPA8, HSPA9, HSPD1, HSPH1, IDE, IMPDH2, IPO5, IVNS1ABP, KCTD5, KDELR2, KPNB1, KRT1, KRT10, KRT2, KRT9, KYNU, LGALS1, LMNA, LRPPRC, LRRC47, MAP7, MAPK14, MCCC2, MCM3, MCMBP, METTL13, MORF4L2, MT1G, MTHFD2, NEB, NME2, NPM1, NRDC, NUDT5, OSBPL1A, PCBP1, PCBP2, PDAP1, PDLIM7, PFDN2, PFDN5, PFDN6, PFKFB3, PHGDH, PIN4, PKM, PLEKHM2, PPA1, PPIA, PPIB, PPM1B, PPP1CA, PPP1R11, PRDX1, PRDX2, PRDX3, PRDX4, PRDX6, PRMT1, PRMT5, PRSS3, PSMC4, RAB11B, RAB17, RAB6A, RAB6C, RAB7A, RAB9B, RABEPK, RABGGTB, RACK1, RAE1, RAP1GDS1, RBBP7, RBM3, RBMX, RCC2, RIMOC1, RPL38, RPS10, RPS12, RPS14, RPS15A, RPS19, RPS20, RPS27L, RPS28, RPS3, RPS4X, RPS5, RTN4, SART1, SAXO6, SEC14L4, SEC24D, SERBP1, SERF2, SFPQ, SKP1, SLC25A13, SLC25A5, SLC3A2, SPG21, SRP14, STK38, STRAP, TCP1, THOC3, THRAP3, TLN1, TMA7, TPM3, TPM4, TRIM21, TRIP13, TRIP6, TUBA1C, TUBA4A, TUBAL3, TUBB, TUBB3, TUBB4B, TUFM, TXN, TXNDC5, TXNRD1, TYMS, UBC, UBE2S, VARS1, VCP, VDAC2, WDR45B, WDR48, WDR77, YWHAQ, ZNF706
Column: aav0443_Data_file_S4.xlsx-Triton-X_100_1__AO-Gene_Symbol
Caption: http://advances.sciencemag.org/cgi/content/full/4/11/eaav0443/DC1

Genes (200): ACP1, ACTB, AHSG, AIFM1, AIP, AK2, ALYREF, ANXA2, ATP1A1, ATP2A2, ATP5F1B, BAG3, BAG5, BLTP3A, BOLA2, BSG, C19orf53, C1QBP, CAND1, CARM1, CBX3, CCDC124, CCT2, CCT3, CCT4, CCT5, CCT6A, CCT7, CCT8, CD59, CDK4, CDK5RAP1, CDKN2A, CHM, CHML, CIRBP, CMBL, CPS1, CRIPT, CSE1L, CSRP2, DDB1, DDX3X, DNAJA1, DNAJA2, DNPEP, EDF1, EEF1B2, EEF1D, EEF1G, EEF2, EIF1AX, EIF4B, EIF5A, ELOB, EMD, ENO1, ERH, EWSR1, FAM32A, FASTKD4, FHL2, FLNA, FLNB, FNIP1, FRG1, FUS, GAPDH, GDI1, GDI2, GTF2I, GTPBP1, HMGA1, HMGN2, HNRNPA1, HNRNPK, HPRT1, HSD17B10, HSP90AA1, HSP90AB1, HSPA1A, HSPA4, HSPA4L, HSPA5, HSPA8, HSPA9, HSPBP1, HSPD1, HSPH1, IGBP1, IMPDH2, IPO5, IPO7, KCTD5, KIF11, KRT1, KRT10, KRT14, KRT2, KRT5, KRT9, LGALS1, LSM4, MCMBP, MTHFD2, MYL6B, NME2, NONO, NPM1, NRDC, NUBP1, OSBPL1A, PCBP2, PFDN2, PFDN6, PHGDH, PIN4, PKM, POLDIP3, PPA1, PPIA, PPIB, PPP2CA, PPP2R1A, PPP2R2A, PRDX1, PRDX2, PRDX3, PRDX4, PRDX5, PRDX6, PRMT1, PRMT5, PSMA5, PSMA6, PSMA8, PSMB5, QPCTL, RAB26, RAB6C, RAB7A, RABGGTA, RABGGTB, RAN, RANBP1, RBBP7, RBM3, RIMOC1, RPL22, RPL23, RPL38, RPS10, RPS20, RPS3, S100A6, SAXO6, SDHA, SERBP1, SERF2, SFPQ, SKP1, SLC25A13, SLC25A3, SLC25A5, SLC25A6, SLC3A2, SLC7A5, SRP14, STK38, SUB1, TCP1, THOC3, THRAP3, TMA7, TNPO1, TPM3, TPM4, TRIM21, TUBA1C, TUBA4A, TUBAL3, TUBB, TUBB4B, TUBB6, TXN, TXNDC5, TXNRD1, TYMS, U2AF2, UBA52, VBP1, VCP, WDR48, WDR77, XPO1, XPOT, YWHAE, YWHAQ, YWHAZ, ZC3H15
Column: aav0443_Data_file_S4.xlsx-NP-40_0_5__UT-Gene_Symbol
Caption: http://advances.sciencemag.org/cgi/content/full/4/11/eaav0443/DC1

Genes (180): ACLY, ACP1, ACTA2, ACTB, AHSG, AIFM1, AIP, ALYREF, ANXA2, ATXN10, BAG3, BAG5, BLTP3A, BOLA2, BSG, C19orf53, CARM1, CCDC124, CCT2, CCT3, CCT4, CCT5, CCT6A, CCT7, CCT8, CD59, CDK4, CFL1, CHM, CHML, CIRBP, CRIPT, CSE1L, CSRP1, DDB1, DDX3X, DENND3, DNAJA1, DNPEP, EDF1, EEF1G, EEF2, EIF1, EIF1AX, EIF2S3, EIF4B, EIF5A, EMD, ENO1, ERH, EWSR1, FASN, FHL2, FHL3, FLNA, FLNB, FNIP1, FRG1, FUS, FXR1, GAPDH, GDI1, GDI2, GRN, GTF2I, GTPBP1, H2AJ, HMGA1, HMGB1, HMGN2, HNRNPA1, HNRNPH2, HSP90AA1, HSP90AB1, HSPA1A, HSPA4, HSPA5, HSPA8, HSPA9, HSPD1, HSPH1, IPO5, KCTD5, KIF11, KPNB1, KRT1, KRT10, KRT14, KRT2, KRT5, KRT9, LGALS1, MAP4, MCM5, MSH6, MTHFD2, NME2, NPM1, NRDC, NUBP1, NUDCD2, OSBPL1A, PCBP2, PFDN2, PHGDH, PIN4, PKM, PPA1, PPIA, PPIB, PPP2CA, PPP2R2A, PRDX1, PRDX2, PRDX3, PRDX4, PRDX5, PRDX6, PRMT1, PRMT5, PSMA1, PSMB5, PSMB7, RAB26, RAB6C, RAB7A, RABGGTA, RABGGTB, RAN, RANBP1, RBBP7, RBM3, RCC2, RILP, RIMOC1, RPL22, RPL23, RPL38, RPS10, RPS12, RPS27L, RPS28, RPS3, RPS4X, S100A6, SARNP, SAXO6, SERF2, SFPQ, SLC25A1, SLC25A3, SLC25A5, SLC25A6, SLC39A7, SLC3A2, SRP14, STK38, SUB1, TCP1, THRAP3, TMA7, TNPO1, TRIM21, TRIP13, TUBA1C, TUBA4A, TUBAL3, TUBB, TUBB4B, TXN, TXNRD1, UBA52, VARS1, VCP, WDR45B, WDR48, WDR77, XPOT, YWHAZ, ZC3H15
Column: aav0443_Data_file_S4.xlsx-NP-40_0_5__AO-Gene_Symbol
Caption: http://advances.sciencemag.org/cgi/content/full/4/11/eaav0443/DC1

Genes (1136): AAK1, AATF, ABCA13, ABCC1, ABCC4, ABCF1, ABLIM1, ACACA, ACAP2, ACD, ACTA2, ADCY9, ADD1, ADD3, ADGB, ADGRG6, ADNP, AEBP2, AFAP1L1, AFDN, AFF1, AFF4, AGFG1, AHDC1, AHNAK, AHSG, AKAP11, AKAP12, AKAP13, AKT1S1, ALKBH5, AMER1, AMFR, ANAPC2, ANK2, ANKIB1, ANKRD11, ANKRD17, ANKS1A, ANLN, AP2A1, AP3D1, AP4E1, APC, APTX, ARFGAP1, ARFGEF2, ARHGAP1, ARHGAP11A, ARHGAP12, ARHGAP17, ARHGAP45, ARHGAP5, ARHGEF11, ARHGEF16, ARHGEF17, ARHGEF2, ARID1B, ARID3A, ARID4A, ARID4B, ARK2N, ARMCX2, ASAP1, ASPM, ASXL2, ATAD5, ATF2, ATF7, ATF7IP, ATG13, ATN1, ATP11A, ATP2B1, ATP6V0A2, ATRX, ATXN2, ATXN2L, ATXN7L3, BAG3, BAG6, BAIAP2L1, BAP1, BASP1, BAZ1A, BAZ2A, BCL7C, BCL9, BCL9L, BCLAF1, BICC1, BICD2, BIN1, BLTP3A, BMP2K, BOD1L1, BOP1, BRCA1, BRD2, BRD3, BRF1, BRPF1, BRPF3, BUD13, BZW1, C1orf116, C1orf35, C2CD2L, C2CD3, C2CD5, C7, CABIN1, CALD1, CAMK2D, CAMKK1, CAMKK2, CANX, CAP2, CARHSP1, CARMIL1, CASC3, CASKIN2, CASZ1, CAVIN3, CBLB, CBX3, CC2D1A, CCAR2, CCDC34, CCDC6, CCDC61, CCDC86, CCDC9, CCKBR, CCNE2, CCNK, CCNL1, CCP110, CD2AP, CD2BP2, CDC123, CDC23, CDC25B, CDC25C, CDC42BPA, CDC5L, CDCA2, CDCA7L, CDK11B, CDK13, CENPF, CENPU, CEP164, CEP170, CEP170B, CEP43, CEP55, CEP89, CERS4, CHAF1A, CHAMP1, CHD1, CHD2, CHD3, CHD4, CHD7, CHD8, CHD9, CHERP, CIC, CIT, CKAP4, CKAP5, CLASP1, CLASP2, CLIP1, CLK1, CLK3, CMTR1, CNOT12, CNOT2, CNOT4, COBL, COIL, CPD, CPEB2, CTNNA1, CTNND1, CTPS1, CTPS2, CTTN, CTTNBP2NL, CUL4B, CUX1, CWC22, DAB2, DAXX, DBN1, DCAF5, DCAF6, DCP1A, DCP2, DDHD1, DDX20, DDX21, DDX41, DDX42, DDX46, DDX59, DEK, DENND1A, DENND2B, DENND4C, DENR, DGCR8, DHX16, DHX34, DIDO1, DIP2A, DIP2B, DKC1, DMXL1, DNAJC1, DNAJC2, DNAJC21, DNMT3A, DNTTIP2, DOCK7, DOT1L, DPYSL2, DSP, DST, DTL, DUS3L, DYNC1LI1, DYNC1LI2, DYRK1A, E2F8, EAF1, EAPP, EDC4, EED, EEF1D, EEF2K, EHBP1, EIF2A, EIF3B, EIF3CL, EIF3D, EIF4B, EIF4EBP1, EIF4G1, EIF5, EIF5B, ELF1, ELF2, EMD, EME1, EML4, EMSY, ENTR1, EP300, EPB41, EPB41L1, EPB41L2, EPB41L5, EPRS1, ERBIN, ERC1, ERCC5, ERCC6L, ERCC6L2, ERF, ESF1, ESPN, ESRRA, ESS2, ESYT2, EXOC1, EXOSC3, EZH2, FAM114A1, FAM117B, FAM169A, FAM174C, FAM177A1, FAM219B, FAM53C, FAN1, FARP1, FCHO2, FIP1L1, FKBP15, FLCN, FMR1, FNBP1, FNBP4, FNDC3A, FOXC1, FOXC2, FOXK1, FRA10AC1, FRYL, FTSJ3, FURIN, FXR1, FXR2, FZD6, FZR1, G3BP1, G3BP2, GAPDH, GAPVD1, GAS2L1, GATA6, GATAD2A, GATAD2B, GBF1, GCC1, GCFC2, GEMIN5, GIGYF1, GIGYF2, GIT1, GIT2, GLCCI1, GLE1, GMIP, GOLGA4, GON4L, GORASP2, GPAM, GPATCH2, GPATCH2L, GPATCH4, GPATCH8, GPHN, GPN3, GPR37, GPRIN1, GRAMD1A, GRAMD1B, GRIPAP1, GRWD1, GSE1, GSK3A, GTF2F1, GTF3C1, GTF3C2, GTPBP1, GTSE1, GYS1, HCFC1, HDAC1, HDAC2, HDGF, HDGFL2, HEATR6, HEG1, HELZ, HERC2, HEXIM2, HIRIP3, HIVEP1, HIVEP2, HJURP, HLA-A, HLA-C, HLTF, HMGA1, HMGA2, HMGCS1, HMGXB4, HMX3, HNRNPC, HNRNPD, HOXC10, HRNR, HSF1, HSP90AA1, HSP90AB1, HTATSF1, HTT, HUWE1, ICE1, ICE2, IK, INCENP, INF2, INO80B, IRF2BP2, IRF2BPL, ISL2, ITPKB, ITPRID2, ITSN1, ITSN2, IVNS1ABP, IWS1, JADE3, JMJD1C, JPH1, JPH2, JPT1, JRKL, JUNB, JUND, KANK4, KANSL1, KANSL3, KAT5, KAT7, KCTD1, KCTD3, KDM1A, KDM2A, KDM2B, KDM4B, KDM5A, KHDC4, KIAA0232, KIAA0930, KIAA1191, KIDINS220, KIF18B, KIF1C, KIF20A, KIF21A, KIF23, KIF24, KIF26B, KIF27, KIF2C, KIZ, KLC1, KLF12, KLF16, KLF3, KLHDC4, KMT2A, KMT2B, KMT2D, KMT2E, KPNA2, KPNA3, KRI1, KRT35, KSR1, KTN1, L1CAM, LARP1, LARP1B, LARP4B, LARP6, LARP7, LAS1L, LBR, LCOR, LEMD3, LEO1, LGALSL, LIG1, LIMA1, LIMCH1, LIN37, LIN54, LMNA, LMNB1, LMNB2, LPIN1, LPIN2, LRBA, LRWD1, LSM11, LUC7L3, LUZP1, MACROH2A1, MAF1, MAML3, MAP1B, MAP1S, MAP2, MAP3K2, MAP3K3, MAP3K7, MAP4, MAP4K4, MAP7, MAP7D1, MAPRE2, MAPT, MARCKS, MARK2, MAST2, MASTL, MATR3, MAVS, MCM2, MCM3, MCM3AP, MCRIP2, MCRS1, MDC1, MEAF6, MED1, MED12, MED13, MED14, MED19, MEF2A, MEF2D, MEIOC, MEPCE, MFAP1, MFN1, MIA2, MIA3, MICAL3, MICALL1, MID1, MIDEAS, MIER1, MINK1, MISP, MKI67, MLLT1, MMACHC, MOCOS, MON1B, MORC2, MPHOSPH10, MPLKIP, MPP2, MPRIP, MPST, MPZL1, MRE11, MRGBP, MRTFA, MSH6, MSL1, MSL3, MTDH, MTMR2, MTOR, MTSS2, MTUS1, MUC16, MUC5B, MYBBP1A, MYCBP2, MYO18A, MYO9B, MYPN, NAA10, NAA30, NAB2, NACA, NADK, NASP, NAV2, NBEAL2, NCAPD2, NCAPG, NCOA3, NCOA5, NCOA7, NCOR1, NCOR2, NDC1, NDE1, NDEL1, NDRG1, NDRG2, NDUFV3, NECTIN1, NEDD1, NEDD4L, NELFA, NFATC2IP, NFIA, NFIB, NFIC, NFIL3, NFIX, NHS, NHSL1, NHSL3, NIBAN2, NIFK, NIPBL, NKAP, NOB1, NOC2L, NOL12, NOL8, NOLC1, NOM1, NOP14, NOP2, NOP56, NOP58, NPM1, NR2F1, NR2F6, NRBP1, NSD1, NSD2, NSD3, NSMCE4A, NSUN2, NSUN5, NUCKS1, NUCLEOLIN, NUDC, NUFIP2, NUMA1, NUP133, NUP153, NUP188, NUP210, NUP214, NUP35, NUP88, NUP98, OBI1, OBSCN, OLIG1, OSBP2, OSBPL10, OSBPL3, OSBPL8, OTUD5, PABIR1, PABIR2, PACS1, PACSIN3, PAGR1, PAK1, PAK2, PALLD, PALM, PALM2AKAP2, PALM3, PAN3, PAPOLA, PARD3B, PARG, PARN, PARVA, PATL1, PAXBP1, PBRM1, PBX2, PCDH17, PCF11, PCIF1, PCNX3, PCYT1A, PDAP1, PDCL, PDE3A, PDE4D, PDHA1, PDXDC1, PDZD2, PDZD8, PELP1, PFAS, PGRMC2, PHACTR4, PHAX, PHC2, PHC3, PHF12, PHF14, PHF2, PHF20, PHF23, PHF3, PHF8, PHIP, PHKB, PHLDB1, PHRF1, PI4K2A, PI4KB, PIAS1, PIEZO1, PIKFYVE, PITPNM1, PKN1, PKN2, PKN3, PKNOX1, PKP2, PKP4, PLA2G4A, PLCB4, PLEC, PLEKHA5, PLEKHM2, PNISR, PNKP, POLA2, POLR1F, POLR1G, POLR2A, POLR3E, POM121, POM121C, PPAN, PPFIA1, PPHLN1, PPID, PPIG, PPIP5K2, PPM1G, PPP1R13L, PPP1R15B, PPP1R35, PPP4R3A, PPP6R1, PPP6R3, PPRC1, PRCC, PRDM2, PRKAR1A, PRKAR1B, PRKAR2A, PRKD3, PRMT3, PROSER3, PRP4K, PRPF40A, PRPH, PRR12, PRR14L, PRR3, PRRC2B, PSD3, PSEN1, PSEN2, PSIP1, PSMD1, PSRC1, PTEN, PTK2, PTPN11, PTPN12, PTPN2, PUS1, PWWP2A, QSER1, RAB11FIP1, RAB8A, RABEP1, RABL6, RACGAP1, RAD18, RAD23A, RAD51AP1, RAD9A, RAF1, RAI1, RAI14, RALBP1, RALGAPA1, RALGAPB, RALGPS2, RANBP1, RANBP10, RANBP2, RANBP3, RANGAP1, RAP1GAP2, RAPGEF2, RAPH1, RB1, RBBP6, RBM10, RBM12, RBM12B, RBM15, RBM25, RBM39, RBM6, RBSN, RCAN1, RCC2, RCOR2, RCOR3, REEP3, REEP4, REPS1, RERE, RETREG3, REXO1, RFC1, RFFL, RFX7, RGL3, RGPD5, RIC8A, RIF1, RIMS1, RIN1, RING1, RIOK1, RIOK2, RIPOR1, RLF, RMDN3, RNF113A, RNF4, RNPS1, RPAP3, RPL22L1, RPLP2, RPRD2, RPS6KA1, RPS6KA3, RPS6KA4, RPS6KC1, RPTOR, RREB1, RRP15, RRP1B, RSF1, RSL1D1, RSRC2, RTKN, RUNX3, SAFB, SAFB2, SAMD1, SAMD11, SAMHD1, SAP130, SAP30BP, SART1, SCAF11, SCML2, SCRIB, SCYL2, SEC16A, SEC23IP, SEC31A, SEC62, SEC63, SECISBP2L, SEMA6D, SENP3, SENP5, SENP6, SENP7, SERBP1, SERPING1, SETD1A, SETD2, SETX, SF1, SF3B1, SF3B2, SFMBT1, SGTA, SH3BP5L, SH3PXD2A, SHCBP1, SHROOM3, SHTN1, SIPA1, SIPA1L1, SIPA1L2, SIX2, SKA3, SLAIN2, SLC16A1, SLC20A1, SLC20A2, SLC23A2, SLC38A1, SLC4A7, SLCO4A1, SLK, SLTM, SLX4, SMARCA1, SMARCA4, SMARCAD1, SMARCC1, SMARCC2, SMC1A, SMC5, SMG1, SMG6, SMN1, SNIP1, SNTA1, SNW1, SNX1, SNX19, SNX29, SON, SORBS2, SOWAHC, SP1, SP100, SPAG5, SPAG9, SPDL1, SPECC1, SPEN, SPHK2, SPINDOC, SPIRE1, SPTBN1, SQSTM1, SRCAP, SRF, SRGAP2, SRP72, SRPK1, SRPK2, SRPRA, SRRM1, SRRM2, SRRT, SRSF1, SRSF10, SRSF11, SRSF2, SRSF5, SRSF6, SRSF8, SRSF9, SSBP3, SSBP4, SSRP1, SSX2IP, ST13, STAG2, STAU2, STIL, STK10, STK33, STMN1, STRIP2, STT3B, STUB1, STX7, SUDS3, SUGP1, SUGP2, SUPT6H, SURF2, SUV39H2, SVIL, SYDE1, SYMPK, SYNJ1, SYNPO, TACC2, TAF2, TAF3, TAF6, TAF9, TANC1, TANC2, TASOR, TBC1D10B, TBC1D16, TBC1D23, TBC1D4, TBC1D9B, TBX3, TCF12, TCF20, TCF4, TCF7L2, TCOF1, TEX2, TFE3, TFPT, TGFB1I1, TGS1, THOC2, THOC5, THRAP3, THUMPD1, TICRR, TJAP1, TJP1, TJP2, TLE3, TLE4, TLK2, TMCC2, TMED8, TMEM184B, TMEM201, TMEM209, TMEM245, TMEM94, TMPO, TMUB1, TNC, TOM1L1, TOP2A, TOP2B, TOPBP1, TOPORS, TOR1AIP1, TP53BP1, TRA2A, TRA2B, TRERF1, TRIM16, TRIM24, TRIM28, TRIM32, TRIOBP, TRIP10, TRIP12, TRMT1, TRPS1, TSC2, TSLIG2, TTC1, TTC14, TTC7A, TTF1, TTN, U2SURP, UBA1, UBAP2, UBAP2L, UBE2O, UBE4B, UBR4, UBR5, UBXN2B, ULK1, ULK2, UNC13B, UNC93B1, UNG, UNK, USF3, USP10, USP11, USP15, USP20, USP24, USP32, USP34, USP36, USP42, USP48, USP9X, UTP18, UTP20, UTP3, VANGL1, VAPB, VAV2, VCP, VCPIP1, VPS13D, VPS4A, VPS50, WAC, WAPL, WDHD1, WDR44, WDR70, WDR75, WEE1, WIPF1, WIZ, WNK1, WNK2, WRAP53, XPC, XRN2, YAP1, YBX1, YBX3, YJU2B, YTHDC2, ZBTB1, ZBTB11, ZBTB21, ZBTB7A, ZC3H11A, ZC3H13, ZC3H14, ZC3H18, ZC3H4, ZC3HAV1, ZCCHC8, ZCRB1, ZDBF2, ZDHHC5, ZEB1, ZFAND5, ZFC3H1, ZFP36L2, ZFP91, ZFPM1, ZHX3, ZMYM3, ZMYM4, ZMYND8, ZNF106, ZNF185, ZNF217, ZNF264, ZNF276, ZNF318, ZNF358, ZNF451, ZNF462, ZNF469, ZNF503, ZNF532, ZNF574, ZNF592, ZNF608, ZNF609, ZNF687, ZNF768, ZRANB2, ZSWIM8, ZZEF1, ZZZ3
Column: aav0443_Data_file_S1.xlsx-Composite_sites-geneSymbol
Caption: http://advances.sciencemag.org/cgi/content/full/4/11/eaav0443/DC1

Paper: PMC6314648
